Paper: PMC7982650 (part 17 of 45)
Source: Rummagene, which extracts columns of genes from supplementary tables. Genes are given as human symbols even where the study used another organism, and not in the table's order.

Column: Data_Sheet_2.xlsx-Table_S6-Unnamed_3
Caption: (Ishigaki et al., 2020). The details of the two GWAS data are provided in **Supplementary Table 1**  Click here for additional data file
Genes (2125): AAGAB, AAK1, AASDH, AASDHPPT, AATF, ABCB1, ABCB8, ABCD4, ABCE1, ABCF2, ABCF3, ABHD10, ABHD14A, ABHD5, ABRACL, ACAP1, ACAP2, ACIN1, ACO2, ACSL5, ACTB, ACTG1, ACTN4, ACTR10, ACTR1A, ACTR3, ACTR6, ADAM10, ADAM12, ADAM19, ADAM8, ADAR, ADGRE5, ADNP2, ADPGK, ADPRS, ADRM1, ADSL, AFTPH, AGAP2, AGFG2, AGL, AGTRAP, AHR, AHSP, AK6, AKAP11, AKAP13, AKAP5, AKAP8L, AKIP1, AKNA, AKT2, ALDH18A1, ALDH9A1, ALDOA, ALKBH6, ALOX5AP, AMD1, AMPD2, AMZ2, ANAPC15, ANAPC16, ANAPC2, ANAPC5, ANGEL2, ANKIB1, ANKRA2, ANKRD10, ANKRD12, ANKRD28, ANKRD36B, ANKRD39, ANKRD44, ANKRD54, ANO9, ANP32A, ANXA1, ANXA7, AP1G1, AP1M1, AP2B1, AP3M2, AP5M1, AP5Z1, APBA2, APBB1IP, API5, APOBEC3C, APOBEC3D, APOBEC3G, APOBEC3H, APOL6, APTX, ARAP2, ARCN1, AREG, ARF4, ARF5, ARF6, ARFGAP1, ARFGAP3, ARFRP1, ARHGAP15, ARHGAP25, ARHGAP30, ARHGAP45, ARHGAP5, ARHGAP9, ARHGDIB, ARHGEF1, ARHGEF3, ARHGEF5, ARID1A, ARID1B, ARID4B, ARID5A, ARID5B, ARL14EP, ARL2BP, ARL4A, ARL4C, ARL5A, ARL6IP5, ARMC7, ARMC8, ARPC1B, ARPC2, ARPC5L, ARRDC1, ASB8, ASCC2, ATAD1, ATF1, ATF2, ATF6B, ATF7IP, ATG12, ATG4B, ATP13A1, ATP2A3, ATP5F1A, ATP5MG, ATP6V0D1, ATP6V1E1, ATXN2, ATXN7L1, ATXN7L3B, AUH, AVL9, B2M, B3GALT2, B3GAT1, B3GAT3, BABAM1, BAG5, BATF, BAZ1A, BAZ1B, BAZ2A, BBIP1, BBS7, BCAS2, BCL11B, BCL2, BCL2L1, BCL7C, BECN1, BET1L, BFAR, BICDL1, BIN2, BIRC2, BIRC3, BIRC6, BLCAP, BLOC1S4, BLOC1S6, BLTP3B, BLZF1, BNIP1, BNIP2, BOLA2B, BPTF, BRD3, BRD7, BRD9, BRIX1, BRK1, BRMS1, BROX, BSDC1, BTBD7, BTF3, BTG1, BTG2, BTG3, BTLA, BTN3A2, BUB3, BUD23, BZW2, C12orf57, C12orf76, C15orf40, C15orf61, C16orf54, C18orf21, C1orf174, C1orf50, C1orf52, C21orf91, C2orf68, C5orf63, CA11, CAAP1, CAB39, CACYBP, CALM1, CALM2, CAMK1D, CAMK4, CAMLG, CAND1, CAPN1, CAPZB, CARD11, CARD16, CARMIL2, CARS1, CASC3, CASP1, CASP4, CASP6, CASP8, CASS4, CBFB, CBLB, CBX3, CC2D1A, CCAR1, CCDC117, CCDC127, CCDC137, CCDC14, CCDC152, CCDC159, CCDC186, CCDC43, CCDC88C, CCDC90B, CCDC91, CCL5, CCM2, CCND2, CCND3, CCNH, CCNI, CCNI2, CCNL2, CCR2, CCR4, CCR5, CCR6, CCR7, CCR8, CCSER2, CCT6A, CCT7, CCT8, CD160, CD164, CD177, CD2, CD226, CD247, CD27, CD28, CD37, CD3D, CD3E, CD3G, CD44, CD48, CD5, CD52, CD53, CD58, CD6, CD69, CD7, CD70, CD79A, CD79B, CD82, CD8A, CD8B, CD96, CDC123, CDC14A, CDC26, CDC40, CDC42, CDC42SE2, CDC73, CDK10, CDK12, CDK13, CDK2AP2, CDK7, CDKN1B, CDS2, CDV3, CEACAM1, CEBPZOS, CELF2, CENPC, CENPN, CEP104, CEP20, CEP350, CEP43, CEP95, CES4A, CFAP298, CFL1, CFLAR, CGA, CGGBP1, CHAMP1, CHD1, CHD4, CHD6, CHMP1A, CHMP2B, CHMP6, CHN1, CHRAC1, CHST11, CHTOP, CIAO1, CIAO2B, CIAO3, CIRBP, CIRSR, CISH, CIZ1, CKLF, CLASRP, CLEC2B, CLEC2D, CLIC1, CLIP1, CLK1, CLN3, CLNS1A, CLTB, CMC1, CMTM6, CMTM7, CNBP, CNIH1, CNOT10, CNOT4, CNOT6L, CNOT7, COG4, COL27A1, COL9A2, COMMD2, COMMD6, COMTD1, COPG2, COPS4, COPS6, COPS7B, COPS8, COQ7, CORO1A, CORO1B, COTL1, COX11, COX19, COX7A2L, CPA5, CPSF2, CPSF7, CRCP, CREB3, CREBRF, CREM, CRIP1, CRIPT, CRLF3, CRY2, CRYZL1, CSNK1A1, CSNK2A1, CSRNP1, CST7, CSTF3, CTBP1, CTCF, CTDNEP1, CTDSP1, CTDSP2, CTLA4, CTNNAL1, CTNNBL1, CTSC, CTSW, CTU2, CUL1, CUL5, CUTC, CWC15, CWC27, CXCR4, CXCR6, CXXC1, CYB561D2, CYBA, CYBC1, CYFIP2, CYLD, CYP2B6, CYTH2, CYTIP, D2HGDH, DALRD3, DAP3, DAPK3, DAPP1, DARS1, DAZAP1, DBF4, DBNL, DCAF11, DCAF5, DCAF7, DCAF8, DCPH1, DCTN1, DCTN3, DCUN1D5, DDA1, DDB1, DDIT4, DDX10, DDX17, DDX18, DDX21, DDX23, DDX24, DDX39A, DDX46, DDX5, DDX54, DDX56, DDX59, DDX6, DEAF1, DEF6, DEF8, DEGS1, DENND1C, DERL2, DGKA, DHDDS, DHPS, DHRS12, DHRS13, DHX15, DHX40, DHX9, DIABLO, DIPK2A, DLD, DLST, DMAC1, DMAC2, DMAC2L, DMAP1, DMXL1, DNAAF2, DNAJA1, DNAJB1, DNAJB12, DNAJB2, DNAJB4, DNAJB6, DNAJC1, DNAJC17, DNAJC2, DNAJC7, DNMT3A, DOCK10, DOCK8, DOHH, DOK2, DONSON, DPH3, DPM1, DPP8, DRAP1, DRG2, DROSHA, DTD1, DTHD1, DUSP12, DUSP16, DUSP2, DUSP4, DYM, DYNC1H1, DYNC1LI1, DYNLL2, DYRK2, E2F3, E2F6, EAPP, EDEM1, EEF1A1, EEF1B2, EEF1D, EEF1G, EEF2, EEFSEC, EFHD2, EGLN2, EHD1, EIF1, EIF1B, EIF2AK1, EIF2AK2, EIF2B1, EIF2B2, EIF2B4, EIF2S1, EIF3A, EIF3I, EIF4A2, EIF4E, EIF5A, ELAC2, ELAVL1, ELF1, ELF2, ELK4, ELL2, ELOA, ELOF1, ELP2, EMB, EMC10, EMC6, EMC7, EMG1, EML4, EMP3, ENOPH1, ENTPD6, EPS15L1, EPS8L2, ERAP1, ERCC1, ERCC2, ERCC3, ERH, ERN1, ERP44, ESF1, ETF1, ETFDH, ETHE1, ETNK1, ETS1, EVI2A, EVI2B, EVL, EXOC6, EXOC7, EXOSC10, EXOSC3, EXOSC7, EZR, FAAP20, FAIM2, FAM120AOS, FAM177A1, FAM204A, FANCF, FANCL, FANK1, FARS2, FARSA, FAS, FASLG, FASTKD2, FASTKD3, FAU, FBLN7, FBXL5, FBXO3, FBXO44, FBXO7, FBXW2, FCMR, FCRL3, FERMT3, FGD3, FGF22, FGFR1OP2, FHIP1B, FIBP, FIP1L1, FKBP4, FLCN, FLI1, FLT3LG, FMNL1, FNBP1, FNIP1, FOXN2, FXR1, FXYD5, FXYD7, FYB1, FYN, FYRD1, FYTTD1, G3BP1, G3BP2, GABPB1, GADD45A, GAK, GALNT11, GAPVD1, GAR1, GART, GATA3, GATC, GBP2, GBP5, GCC2, GCDH, GCFC2, GCGR, GCSAM, GDAP2, GEMIN2, GET3, GFI1, GFPT1, GGNBP2, GGPS1, GGT7, GHITM, GID8, GIGYF2, GIMAP7, GLCCI1, GLIPR1, GLIPR2, GLOD4, GLRX3, GLYR1, GMCL1, GMFG, GMPR2, GMPS, GNA13, GNA15, GNB5, GNG2, GNG8, GNL1, GNL2, GNLY, GOLGA3, GOLGA4, GOLGA7, GON4L, GORASP2, GPAT4, GPATCH2, GPATCH2L, GPATCH3, GPBP1, GPBP1L1, GPHRA, GPI, GPN2, GPR108, GPR132, GPR137, GPR171, GPR18, GPR183, GPR65, GPRIN3, GPSM3, GRAP2, GRB2, GRPEL1, GRSF1, GRWD1, GSK3B, GSKIP, GSS, GTF2A2, GTF2B, GTF2H1, GTF2IRD2, GTF3C3, GTF3C5, GTF3C6, GTPBP4, GYPC, GZMA, GZMH, GZMK, GZMM, H1-3, H2AZ1, H2BC21, H3-3B, H3-5, HABP4, HADHA, HAPSTR1, HARS1, HAT1, HAUS1, HAUS3, HCLS1, HCST, HDAC1, HDAC3, HDDC2, HDIP1, HECA, HECTD1, HELB, HELZ, HEMK1, HERC4, HERPUD1, HERPUD2, HEXD, HGD, HIKESHI, HILPDA, HLA-A, HLA-B, HLA-C, HLA-E, HLA-F, HLF, HMGB1, HMGB2, HMGXB3, HMGXB4, HNRNPA0, HNRNPA1, HNRNPA2B1, HNRNPAB, HNRNPDL, HNRNPH3, HNRNPK, HNRNPLL, HNRNPR, HNRNPUL1, HOPX, HOXB2, HP1BP3, HPS1, HPS4, HS3ST3B1, HSD17B7, HSP90AA1, HSPA14, HSPA8, HSPH1, HTATIP2, HTRA2, IAH1, IARS1, ICA1, ICAM2, ICAM3, ICOS, ID2, IDH3A, IER3IP1, IFI16, IFITM1, IFITM2, IFNG, IFT25, IKZF1, IKZF2, IKZF3, IL10RA, IL11RA, IL12RB1, IL12RB2, IL16, IL18R1, IL18RAP, IL1R1, IL2, IL21R, IL22, IL23A, IL23R, IL26, IL27RA, IL2RA, IL2RB, IL32, IL33R, IL7R, ILK, ILKAP, IMMT, IMPA1, INPP1, INPP4B, INPP5D, INTS10, INTS11, INTS8, IP6K2, IPCEF1, IQGAP1, IREB2, IRF2, IRF3, IRF4, IRS2, ISCU, ISG20, ISOC1, ITCH, ITFG1, ITGA4, ITGAE, ITGAL, ITGB1BP1, ITGB2, ITGB7, ITK, ITPA, ITPKB, ITPRIPL1, JAK1, JAK3, JAKMIP1, JAML, JARID2, JUNB, JUND, KANSL1, KARS1, KAT5, KAT7, KATNBL1, KBTBD3, KCNA3, KDM5B, KHDC4, KIAA0232, KIAA0319L, KIAA1191, KIAA1586, KIDINS220, KIF20B, KIF21A, KIF2A, KIF3B, KIN, KLF6, KLHL18, KLHL24, KLHL7, KLRB1, KLRG1, KMT2C, KMT2E, KMT5C, KPNA1, KPNA6, KRAS, KYAT3, LAG3, LAIR2, LAMTOR3, LAPTM5, LARP4B, LAT, LAX1, LAYN, LBH, LBR, LCK, LCP1, LDHB, LEF1, LENG8, LEO1, LEPROTL1, LETM1, LETMD1, LGALS8, LIG3, LIMA1, LIMD2, LLPH, LMBRD1, LMF2, LMNB1, LMOD3, LNPK, LPAR2, LPIN1, LPIN2, LPXN, LRIF1, LRRC23, LRRC40, LRRC8C, LRRC8D, LRRFIP1, LSM1, LSM10, LSM12, LSM6, LSP1, LTA, LTA4H, LTB, LTK, LUC7L3, LY6E, LY9, LYAR, LYPLA2, LYRM2, LYRM7, LYRM9, LYSMD2, LYSMD3, LYST, MAEA, MAL, MALT1, MAN2C1, MAP2K5, MAP3K2, MAP4K1, MAPK1, MAPK8, MAPKAPK2, MAPKAPK5, MARF1, MAST4, MAVS, MAZ, MBD2, MBOAT7, MBTPS1, MCF2L2, MCL1, MCM3, MCRIP1, MCUB, MDFIC, MDM2, MDM4, MED1, MED11, MED16, MED19, MED24, MED29, MED7, MEI1, METTL14, METTL17, METTL18, METTL2A, METTL3, METTL8, METTL9, MFF, MFNG, MFSD11, MGAT2, MGME1, MIA2, MIA3, MICOS10, MICU2, MIIP, MINDY3, MITD1, MKLN1, MKRN1, MLLT3, MLXIP, MMADHC, MMP24OS, MNAT1, MOB2, MOB4, MON2, MORN3, MOSPD3, MPHOSPH10, MPHOSPH6, MPPE1, MPZL3, MRGBP, MRPL10, MRPL18, MRPL32, MRPL33, MRPL38, MRPL42, MRPL44, MRPL47, MRPL48, MRPL49, MRPL50, MRPL53, MRPL54, MRPL9, MRPS17, MRPS30, MRPS31, MRPS9, MRTO4, MSH2, MSH3, MSH6, MTFMT, MTHFD2, MTPAP, MTREX, MTRFR, MTRR, MUS81, MVD, MXI1, MYADM, MYBL1, MYCBP, MYL12A, MYL12B, MYL6, MYO15B, MYO19, MYO1G, MZB1, NAA15, NAA25, NAA30, NAA35, NAA60, NABP1, NAE1, NANS, NAP1L1, NAP1L4, NARF, NBEAL1, NBPF14, NBR1, NCAPH2, NCBP1, NCBP2, NCF1, NCK2, NCKAP1L, NCOA1, NCOA7, NCOR2, NCR3, NDC80, NDFIP2, NDUFA5, NDUFA9, NDUFAF5, NDUFB8, NEK7, NELFA, NELFCD, NELL2, NEMF, NFKB2, NFKBIA, NFRKB, NFU1, NFX1, NFYB, NGLY1, NGRN, NIBAN1, NIFK, NINJ2, NIPA2, NIPBL, NKG7, NLRC3, NME3, NME7, NMI, NMRAL1, NMRK1, NOAZFP, NOB1, NOC2L, NOC3L, NOC4L, NOL10, NOL11, NOL12, NOL8, NOLC1, NOP53, NOP58, NPM1, NPRL2, NR1D2, NR3C1, NR4A2, NRBF2, NSD3, NSG1, NSMCE1, NSMCE3, NSUN2, NTMT1, NTRK1, NUB1, NUDC, NUDCD3, NUDT22, NUP107, NUP133, NUP37, NUP42, NUP54, NUP62, NUP88, OAS1, OAZ1, ODAPH, ODF2L, OLA1, OPRM1, ORAI1, ORC3, ORMDL3, OSBPL2, OSER1, OSGEP, OST4, OSTM1, OTUD4, OXCT1, OXNAD1, P2RX5, P4HA1, PABIR1, PABPC1, PAFAH1B2, PAK2, PANK2, PARL, PARP1, PARP10, PARP15, PARP8, PATJ, PATL2, PBRM1, PBX4, PBXIP1, PCBP4, PCED1A, PCED1B, PCGF1, PCGF5, PCMT1, PCNA, PCSK7, PCYT1A, PDAP1, PDCD1, PDCD11, PDCD2, PDCD4, PDCD7, PDCL3, PDE4B, PDE4D, PDE6D, PDE7A, PDHB, PDZD8, PEDS1, PEF1, PEX16, PEX26, PEX39, PFDN5, PFKP, PFN1, PGAP1, PGAP3, PGM2, PHAX, PHF20, PHF20L1, PHF23, PHF5A, PHKG2, PHLDA1, PHTF2, PI4KB, PIGBOS1, PIGG, PIGK, PIGO, PIGS, PIH1D1, PIK3CA, PIK3CB, PIK3CG, PIK3IP1, PIK3R1, PIM1, PIN1, PIP4K2A, PIP4P1, PITHD1, PITPNB, PKM, PKN1, PLAA, PLAAT4, PLAC8, PLEKHJ1, PLGRKT, PLK3, PLRG1, PMAIP1, PMCH, PMF1, PMPCA, PMPCB, PNO1, PNPT1, PNRC1, POGLUT1, POLE3, POLE4, POLK, POLR1C, POLR1H, POLR2C, POLR3C, POLR3F, POLR3K, POLRMT, POM121C, POMGNT1, POP5, PPDPF, PPID, PPIE, PPIG, PPIH, PPIL2, PPIL3, PPIP5K2, PPM1A, PPM1K, PPOX, PPP1CB, PPP1CC, PPP1R10, PPP1R15B, PPP1R16B, PPP1R18, PPP1R2, PPP1R21, PPP1R7, PPP1R8, PPP2R1A, PPP2R2B, PPP2R5A, PPP2R5C, PPP2R5D, PPP2R5E, PPP3CB, PPP3CC, PPP3R1, PPP4C, PPP4R2, PPP5C, PPP6C, PPP6R3, PPTC7, PRCC, PRDM1, PRDM2, PRDX2, PRF1, PRIM1, PRKAA1, PRKAB1, PRKAG1, PRKAR1A, PRKAR2A, PRKCA, PRKCH, PRKCQ, PRKCZ, PRKRA, PRKRIP1, PRMT1, PRMT3, PRMT9, PRP4K, PRPF19, PRPF3, PRPF31, PRPF38B, PRPF4, PRPF40A, PRXL2C, PSEN1, PSMA2, PSMA5, PSMB1, PSMB6, PSMB9, PSMC2, PSMC5, PSMC6, PSMD12, PSMD13, PSMD14, PSMD2, PSMD6, PSMD7, PSMD8, PSME1, PSMG2, PSTK, PSTPIP1, PTAR1, PTBP1, PTBP3, PTCD1, PTCD3, PTDSS1, PTER, PTGDR, PTGER2, PTGER4, PTK2B, PTMA, PTP4A2, PTPN1, PTPN22, PTPN4, PTPN7, PTPRC, PTPRCAP, PTTG1, PUS7L, PVRIG, PWP1, PYCR2, PYHIN1, PYM1, PYROXD1, QRICH1, QTRT1, R3HCC1, R3HDM2, RAB11A, RAB11B, RAB14, RAB18, RAB1B, RAB22A, RAB3GAP2, RAB3IP, RAB4B, RAB6A, RAB8A, RABEP1, RABGAP1L, RABL3, RAC2, RACK1, RAD1, RAD17, RAD21, RAD23A, RAD50, RAD54L2, RAE1, RAF1, RALB, RALGAPA1, RAMAC, RAN, RANBP9, RAP1A, RAP1B, RARS2, RASA2, RASAL3, RASGRP1, RASGRP2, RASSF3, RASSF5, RBBP4, RBM17, RBM22, RBM26, RBM28, RBM33, RBM38, RBM39, RBM8A, RBMXL1, RBPJ, RCAN3, RCC1L, RCC2, RCSD1, REC8, RECQL5, REL, RELA, RESF1, REST, RETREG3, REV1, REX1BD, REXO2, RFC4, RFT1, RGCC, RGL4, RGS1, RGS10, RGS14, RGS2, RHBG, RHOF, RHOH, RIC3, RILPL2, RIOK1, RIOK3, RIPOR2, RIT1, RLN2, RNASEH2C, RNF11, RNF121, RNF125, RNF126, RNF145, RNF169, RNF19A, RNF2, RNF25, RO60, RORA, RPA3, RPAP3, RPF1, RPL10A, RPL11, RPL12, RPL13, RPL13A, RPL14, RPL15, RPL17, RPL18, RPL18A, RPL19, RPL21, RPL23A, RPL24, RPL26, RPL27, RPL27A, RPL28, RPL29, RPL3, RPL31, RPL32, RPL34, RPL35, RPL35A, RPL36, RPL36AL, RPL4, RPL41, RPL5, RPL6, RPL7, RPL7A, RPL9, RPLP0, RPLP1, RPLP2, RPP21, RPP30, RPP38, RPRD2, RPS10, RPS11, RPS12, RPS13, RPS14, RPS15, RPS15A, RPS16, RPS17, RPS18, RPS19, RPS2, RPS21, RPS24, RPS25, RPS26, RPS27, RPS27A, RPS28, RPS29, RPS3, RPS3A, RPS5, RPS6, RPS6KA5, RPS6KB2, RPS7, RPS8, RPS9, RPSA, RRAS2, RRN3, RRP8, RRS1, RSBN1, RSBN1L, RSPRY1, RSRP1, RTCA, RTF2, RTKN2, RTP4, RUNX2, RUNX3, RUVBL1, RWDD1, S100A10, S100A11, S100A4, S100A6, S1PR4, SAAL1, SAE1, SAMD3, SAMD9, SAMM50, SAMSN1, SAP30BP, SAR1A, SARAF, SART1, SAYSD1, SC5D, SCAF4, SCAMP2, SCAMP4, SCFD1, SCML4, SCNM1, SCO1, SCYL3, SDAD1, SDF2, SDHA, SDHAF3, SEC22A, SEC23A, SEC23B, SEC23IP, SELENOK, SELENOT, SELL, SELPLG, SEMA4D, SENP5, SERGEF, SERINC3, SERPINB9, SET, SETD3, SETD5, SETX, SF3A3, SF3B4, SF3B5, SFSWAP, SGMS1, SGPP2, SGSM3, SGTA, SH2D2A, SH3BGRL3, SHFL, SHISA5, SHISAL2A, SHQ1, SIAH2, SIGIRR, SIKE1, SIN3A, SIRPG, SIRT2, SIT1, SKAP1, SKIC2, SKIL, SLA, SLA2, SLAIN2, SLAMF1, SLAMF6, SLC16A1, SLC20A2, SLC25A17, SLC25A32, SLC2A3, SLC30A7, SLC35F2, SLC38A1, SLC38A2, SLC39A10, SLC4A10, SLC4A1AP, SLC71A1, SLC7A5, SLC7A6, SLC9B2, SLFN12L, SLFN5, SLK, SLU7, SMAD3, SMAD7, SMAP1, SMAP2, SMARCC1, SMARCD1, SMARCE1, SMC2, SMCHD1, SMIM12, SMIM19, SMIM8, SMPD1, SMPD3, SMYD3, SNAI3, SNAP23, SNAPC1, SNRNP27, SNRNP35, SNRNP40, SNRNP70, SNRPA, SNRPA1, SNRPD1, SNRPD2, SNRPF, SNRPN, SNU13, SNX11, SNX14, SNX17, SNX20, SNX5, SOCS1, SORL1, SP100, SP140, SPAG1, SPAG16, SPAG7, SPCS3, SPG11, SPHK2, SPN, SPNS3, SPOCK2, SPOP, SPOUT1, SPSB2, SREBF2, SRGN, SRP54, SRRM2, SRSF1, SRSF5, SRSF7, SSB, SSNA1, SSRP1, SSU72, ST7L, STAM, STARD3, STARD4, STARD7, STAT1, STAT4, STAU1, STING1, STK16, STK17A, STK17B, STK4, STRBP, STT3B, STX11, STX17, STX18, STX5, STYX, STYXL1, SUB1, SUCLA2, SUGP2, SUGT1, SUMF2, SUPT16H, SUPT6H, SUPT7L, SURF2, SURF4, SVBP, SYMPK, SYNCRIP, SYNE2, SYS1, SYTL1, SYTL3, SZRD1, TADA3, TAF12, TAF13, TAF15, TAFA1, TAGAP, TANGO2, TANK, TAOK3, TAP1, TAPBPL, TARDBP, TARS1, TASOR, TBC1D10C, TBC1D17, TBC1D20, TBC1D23, TBC1D4, TBC1D5, TBP, TBX21, TC2N, TCAF2, TCERG1, TCF7, TCHP, TCOF1, TCTN3, TECR, TELO2, TENT2, TENT4B, TENT5C, TERF2IP, TES, TESPA1, TEX30, TFAM, TFDP1, TFDP2, TFIP11, TFPT, TGDS, TGFB1, TGS1, THAP1, THAP11, THAP12, THAP4, THAP5, THAP7, THEMIS, THOC1, THOC3, THOC5, THOC6, THYN1, TIAL1, TIGIT, TIMM10B, TIMM29, TIPRL, TLN1, TMA16, TMA7, TMC6, TMC8, TMED4, TMEM109, TMEM120A, TMEM120B, TMEM126A, TMEM126B, TMEM134, TMEM138, TMEM154, TMEM156, TMEM167B, TMEM181, TMEM185B, TMEM200A, TMEM209, TMEM243, TMEM245, TMEM256, TMEM259, TMEM39A, TMEM41A, TMEM63A, TMEM71, TMEM86B, TMEM87A, TMIGD2, TMOD3, TMPO, TMPRSS11E, TMSB10, TMUB1, TMUB2, TMX1, TNFAIP3, TNFAIP8, TNFRSF13B, TNFRSF18, TNFRSF1B, TNFRSF25, TNFRSF4, TNFRSF9, TNFSF14, TNFSF8, TNIK, TNIP3, TNPO1, TNPO3, TNRC6A, TOM1, TOMM22, TOMM34, TOMM5, TOP2B, TOPBP1, TOR1A, TOR1B, TOX, TOX4, TP53BP2, TP53RK, TPD52, TPGS2, TPM3, TPT1, TRABD2A, TRAF1, TRAF2, TRAF3, TRAF3IP3, TRAF4, TRAPPC4, TRAT1, TRIM22, TRIM26, TRIM33, TRIM41, TRIM5, TRIM59, TRIP4, TRMT1, TRMT10C, TRMT11, TRMT6, TRMT61B, TRMU, TRPC4AP, TSC2, TSG101, TSLIG1, TSLIG3A, TSLIG3C, TSN, TSPAN13, TSPAN32, TSPAN5, TSSC4, TSTD1, TTC17, TTC3, TTC31, TTC39C, TUBA1A, TUBA3D, TUBA4A, TWF2, TXK, TXNDC9, TXNIP, TYW3, U2AF2, UBA2, UBA3, UBA52, UBAC2, UBALD1, UBASH3A, UBB, UBC, UBE2D3, UBE2G2, UBE2H, UBE2J1, UBE2J2, UBE2K, UBE2T, UBE2Z, UBE3A, UBE3B, UBL3, UBL7, UBLCP1, UBN1, UBQLN1, UBR2, UBR5, UBTF, UBXN2A, UBXN4, UCKL1, UCP2, UFC1, UFD1, UFL1, UFM1, ULK3, UNC119, UNC13D, UNC45A, UNG, UQCC4, UQCR11, UQCRC2, UQCRHL, USB1, USE1, USF3, USP1, USP14, USP15, USP16, USP33, USP5, USP7, USP8, UTP11, UTS2, VAMP2, VAPB, VCP, VCPIP1, VDR, VEZT, VIM, VIPAS39, VPS16, VPS26A, VPS26B, VPS33A, VPS37A, VPS37B, VPS4A, VPS4B, VPS51, VRK3, VSIR, VTA1, WAC, WARS2, WASF2, WASHC1, WASHC3, WDR1, WDR43, WDR55, WDR6, WDR70, WDR73, WDR75, WDR83OS, WHRN, WIPF1, WIPF2, WIPI2, WNT10A, WRAP73, WSB1, XCL1, XCL2, XPA, XPNPEP1, XRCC1, XRN2, XRRA1, XTBD1, YARS1, YDJC, YIPF2, YIPF4, YJU2B, YKT6, YME1L1, YPEL3, YPEL5, YTHDC2, YTHDF2, YWHAB, YWHAZ, YY1AP1, ZAP70, ZBED2, ZBED6, ZBP1, ZBTB1, ZBTB32, ZBTB48, ZC3H12A, ZC3H12D, ZC3H13, ZC3H15, ZC3HAV1, ZCCHC10, ZDHHC12, ZDHHC24, ZDHHC5, ZFAND2B, ZFP36, ZFP36L2, ZFR, ZMAT2, ZMYND8, ZNF106, ZNF146, ZNF148, ZNF207, ZNF226, ZNF267, ZNF281, ZNF331, ZNF33A, ZNF397, ZNF408, ZNF414, ZNF430, ZNF451, ZNF480, ZNF493, ZNF518A, ZNF544, ZNF563, ZNF581, ZNF638, ZNF644, ZNF687, ZNF75A, ZNF770, ZNF780A, ZNF831, ZNG1A, ZNG1E, ZNHIT3, ZNRD2, ZRANB1, ZRANB2, ZSWIM4
